Source: Rummagene, which extracts columns of genes from supplementary tables. Genes are given as human symbols even where the study used another organism, and not in the table's order.

Genes (47): CHTOP, DDX39A, DDX39B, DDX5, DHX9, EIF4A3, FYTTD1, HNRNPA1, HNRNPH1, MAGOH, MAGOHB, MTREX, NCBP1, NCBP2, NXF1, NXF2B, NXF3, NXT1, PCF11, POLDIP3, PRPF19, RAE1, RBM39, RBM8A, RBMX, RNPS1, SAP18, SARNP, SNRPF, SRRM1, SRRT, SRSF1, SRSF2, SRSF3, SRSF7, THOC1, THOC2, THOC3, THOC5, THOC6, THOC7, TOP1, U2AF2, UPF1, UPF3A, UPF3B, ZC3H13
Column: 41598_2024_56895_MOESM1_ESM.xlsx-string_interactions_short-Unnamed_1

Paper: PMC10942997
